Paper: PMC11806025
Gene lists read by software from the paper's tables and supplementary files (Rummagene). Names were converted to human gene symbols, whatever the organism studied; row order is not kept.

Column: 41467_2025_56745_MOESM6_ESM.xlsx-figS3b-Unnamed_5
Genes (12): SS18, SSX1, PAX3, FLI1, EWSR1, BCR, DUX4, ABL1, ALK, EML4, CIC, FOXO1
